Paper: PMC13659555
Gene lists read by software from the paper's tables and supplementary files (Rummagene). Names were converted to human gene symbols, whatever the organism studied; row order is not kept.

Column: v1.xml-Table_S2-Parameters
Genes (268): AAGAB, ABCG4, ABLIM1, ACP5, ACTR3, ACTR8, ACYP1, ADAP2, ADGRF3, AGR3, AJUBA, AKAP17A, ARHGAP44, ARHGEF5, ARL17B, ARMC7, ASTL, ATP11B, ATP5MK, B3GALNT1, B3GLCT, BAALC, BTBD8, CCL5, CCNDBP1, CDKN2C, CEP162, CFC1B, CH25H, CISD1, COL20A1, CPNE6, CRIP2, CSNK1G3, CSRP2, CTAGE6, CYP11A1, DAGLB, DALRD3, DENND4C, DHFR, DHRS4, DIS3L, DNAJB4, DNAJB5, DNAJC19, DOK4, DPP3, DRD3, DTNBP1, EIF3H, EIF3L, ELL, ENPP6, EPB41L4A, ETS2, FAHD2B, FAM110B, FBXO45, FGF2, FLVCR2, FNIP1, G3BP2, GDI1, GFM2, GLI4, GMFB, GORAB, GPAM, GPSM3, GPX4, H2BC9, HAPLN3, HEXIM2, HIF1A, HIGD1A, ICE1, IFNAR1, IQGAP2, ISG20L2, KDM7A, KLHDC10, KRT81, LACTB, LAPTM4B, LARP4, LCOR, LIMS2, LINS1, LPAR4, LRRC59, LSR, LYPD6, MACROH2A2, MAPK14, MARCHF6, MECP2, MICB, MINDY4, MKS1, MMAA, MMP11, MTCL1, MTPN, MUC12, MYADM, MYO1H, MYO6, NDUFA7, NDUFS3, NDUFS5, NEDD9, NEK1, NEURL2, NFATC4, NLK, NMT2, NOP53, NOTCH3, NPAS1, NPRL2, NPY5R, NTAN1, OAZ2, OMD, OR4C12, OR7G1, OSGIN2, P2RX6, PAFAH1B2, PAK2, PAN2, PARG, PATL1, PDE6D, PDLIM7, PDP1, PEAR1, PEX14, PHF2, PHF21B, PIAS3, PIGM, PIGT, PITX1, PKN2, PLCB4, PM20D2, PNPLA6, POLR1A, POMP, POU6F1, PPIE, PPP3CA, PPT2, PRDM6, PRKCH, PRKCSH, PRR4, PRX, PSMG2, PTGES3, QKI, RAB24, RAB4A, RABEPK, RASD1, RBBP5, RBBP6, RBMS2, RCAN3, RELN, RETNLB, RNF10, RNF167, RNF19A, ROCK1, RPA4, RPL12, RPL14, RPL27, RPL27A, RPL4, RPL8, RPS12, RPS29, RPS9, RPUSD2, SALL2, SBF2, SCAMP3, SCN7A, SDHA, SEC24A, SEC24B, SERGEF, SIT1, SKIC3, SLC12A9, SLC25A23, SMNDC1, SNCB, SOD3, SP100, SPIN2A, SPINT2, SPRED2, SPTBN5, SPTLC2, SRRD, STING1, STMN2, TBC1D16, TEAD3, TEX264, TFPT, TGM6, THNSL2, TIRAP, TLN1, TMBIM6, TMCO4, TMED7, TMEM116, TMEM184B, TMEM87B, TNK2, TRAF1, TRAF3, TRAK1, TRPS1, TSPAN13, TTC23, TTC8, TTC9C, TYW1, UBA3, UBL7, UBQLN3, UGT2B11, VPS37B, VWA8, WDFY4, WDR13, WDR24, WDR3, WDR73, WLS, XIAP, YEATS2, YME1L1, ZDHHC24, ZFP69, ZNF140, ZNF211, ZNF324, ZNF331, ZNF362, ZNF548, ZNF557, ZNF562, ZNF678, ZNF74, ZNF784, ZNF827, ZNF91, ZNFX1, ZSWIM1

Column: v1.xml-Table_S4-Transcriptome_Chip_IPF_vs_Control
Genes (985): A2M, A4GALT, AARSD1, ABCA6, ABCA8, ABCB7, ABCD1, ABHD10, ABL2, ACAP2, ACAT1, ACKR3, ACLY, ACO1, ACP6, ACTG2, ACTR2, ACVRL1, ADA2, ADAM23, ADAMTS2, ADAMTS5, ADAMTS7, ADAMTS8, ADCK5, ADGRG1, ADORA2B, ADRB2, ADTRP, AFF1, AGTR1, AGTRAP, AHNAK, AJUBA, AKR1B10, AKR1C3, AKR1C4, ALDH1A1, ALDH1A3, ALDH3A2, ALKBH2, ALPL, ALX1, AMOT, ANKRD1, ANKRD28, ANKRD29, ANO1, ANO4, ANTXR1, ANTXR2, ANXA5, AP3S2, APBB1IP, APH1B, APOC1, APOD, AQP11, AQP12B, ARAF, ARHGAP15, ARHGAP20, ARHGAP28, ARHGEF10, ARID3B, ARL4D, ARL6IP5, ARMCX1, ARMH4, ARSK, ARV1, ASPA, ATF5, ATP10A, ATP1B1, ATP5F1E, ATP6V0E1, ATP6V1A, ATP8B4, ATRN, AUTS2, AVPR2, B3GNT8, BACE2, BAIAP2L1, BAMBI, BATF3, BAZ1B, BBIP1, BCAR1, BCAR3, BCAT1, BCHE, BDKRB1, BDKRB2, BET1, BET1L, BEX1, BGN, BIRC2, BIRC6, BLOC1S2, BLOC1S4, BMP2, BMP5, BNC1, BNIP3L, BRSK1, BTG2, BUD31, C1QTNF5, C1QTNF9B, C5orf34, C7, CA12, CABLES1, CABYR, CADM1, CALD1, CAMK1, CAPZA2, CARD6, CARMIL1, CBR3, CCDC112, CCDC81, CCDC85A, CCK, CCL13, CCL2, CCL26, CCL7, CCL8, CCN4, CCND2, CD248, CD302, CD36, CD46, CD63, CD83, CD99, CDC42EP2, CDC42EP3, CDH11, CDH13, CDH4, CDK5RAP2, CDKN1A, CDR2, CEBPB, CELSR2, CENPH, CEP152, CES1, CFAP44, CFD, CHAC1, CHCHD2, CHIC2, CHL1, CHST7, CIBAR1, CKMT2, CLASRP, CLCN4, CLEC18C, CLGN, CLIP4, CLMB, CLRN3, CLTRN, CMBL, CMKLR2, CNN3, COL12A1, COMTD1, COTL1, COX7A1, CPE, CPZ, CRADD, CREG1, CRIP2, CRISPLD2, CRLF1, CRTAP, CRYZ, CTDSPL, CTSC, CTSH, CTSL, CTU2, CUX1, CWC25, CXCL10, CXCL5, CXCL6, CYB561, CYB5A, CYBRD1, CYGB, CYP11A1, CYP26B1, CYP2U1, CYTL1, DAB2, DACH2, DAPK1, DAZAP1, DBN1, DBNDD1, DBT, DCAF15, DDX60L, DENND10, DENND2A, DENND2B, DENND4B, DENND5B, DHFR, DHPS, DHRS3, DHX57, DLGAP4, DLL1, DNAJB1, DNAJB12, DNAJC25, DNER, DOP1B, DPP4, DPYSL3, DRAM2, DSN1, DTNA, DUSP14, DUSP3, DZIP1, E2F5, E2F7, EAPP, EBPL, ECHDC3, ECM1, EDNRA, EED, EFCAB14, EFCC1, EFEMP2, EHBP1L1, EI24, ELANE, ELAPOR2, ELF2, ELL2, ELMOD2, ENOSF1, ENPP4, ENPP6, ENTPD1, EPAS1, EPB41L3, EPDR1, EPOR, ERI1, ERRFI1, ESCO1, ESPNL, ETV5, EXOC8, EXOSC7, EXOSC8, EXPH5, EXT2, EZH1, F2RL1, F2RL2, FABP4, FAH, FAM120B, FAM162B, FAM171A1, FAM76B, FAM89A, FARS2, FBLIM1, FBLN5, FBLN7, FBN2, FBXO15, FBXO43, FBXO46, FBXO6, FBXO8, FCMR, FDPS, FDX2, FEM1C, FER, FETUB, FGF2, FGF7, FHL3, FLNB, FLRT2, FNDC3A, FNIP1, FOS, FOSB, FOXC2, FOXD2, FOXJ2, FOXP1, FRMPD4, FST, FTH1, FUCA1, FZD7, GABRA5, GADD45B, GARRE1, GAS1, GASK1B, GBGT1, GCA, GCLM, GDF10, GDF15, GGACT, GIPC1, GLB1, GLDN, GLRX, GNAT1, GNG11, GNGT1, GPC2, GPD1L, GPER1, GPI, GPR137B, GPR156, GPR68, GPRC5A, GPX7, GRAMD4, GRINA, GRPEL2, GSPT2, GSTM2, GTF2E1, GTF2H4, GTPBP2, GTPBP8, GUCA2B, GUCY1B1, GYPE, H1-0, H1-2, H2AC6, H2BC21, H3C6, H4C14, HBG1, HBG2, HCN4, HDHD2, HDHD3, HEATR6, HEBP1, HELQ, HGF, HK2, HLA-DMA, HLA-DMB, HNMT, HNRNPA2B1, HNRNPDL, HNRNPH3, HOMER2, HOXA5, HOXC6, HOXC8, HPX, HSD17B11, HSD17B2, HSPB8, HTATIP2, HUS1B, ICAM4, ID3, IDH2, IDO2, IFNGR2, IFT20, IGFBP2, IGFBP3, IGSF10, IKBKG, IL10RB, IL12A, IL13RA2, IL15, IL1B, IL1RAPL1, IL24, ING5, IPO9, IQCC, IQGAP2, IRAK3, IRAK4, ISCU, ISOC1, ITGA1, ITGA10, ITGA5, ITPR2, JARID2, KAT6A, KBTBD2, KCNJ2, KCNK3, KCTD12, KCTD13, KCTD18, KCTD9, KIAA0753, KIAA1217, KIAA1549L, KIAA1671, KIF19, KITLG, KLF12, KLF2, KLF9, KLHDC2, KMT5C, KPRP, KRT16, KRT17, KRT24, KYNU, LAMB1, LAMB2, LAMP5, LAPTM4A, LAYN, LBP, LEF1, LEPROT, LGMN, LHFPL6, LIMCH1, LIMS2, LINS1, LITAF, LLGL2, LMAN1, LOC100129098, LONP1, LOX, LPAR4, LPAR6, LPCAT1, LPXN, LRP4, LRRFIP1, LRRN1, LRRN4CL, LTBP2, LXN, LYPD6, MACIR, MAFK, MALT1, MAMLD1, MANSC1, MAOA, MAOB, MAP4K4, MAP4K5, MAPK10, MAPK12, MASP1, MATR3, MCC, MCRIP1, MED22, MEF2C, MEIS2, METAP2, METRN, MEX3A, MFF, MGARP, MGST1, MIA, MIER2, MIIP, MIPEP, MITF, MMADHC, MMD, MME, MMP10, MMP23B, MMP3, MNS1, MOCOS, MOSPD1, MOXD1, MPZL1, MRAP2, MRGPRF, MRPS6, MSN, MTMR4, MUCL3, MUS81, MXI1, MYEF2, MYH9, MYO18A, MYOC, MYOF, NAA30, NAALAD2, NACA2, NAV1, NBEAL2, NBL1, NCBP2, NCK1, NCSTN, NDUFB5, NENF, NES, NET1, NEURL2, NEUROG2, NF1, NFATC4, NFE2L2, NFE2L3, NHS, NID1, NINJ1, NKD2, NKX3-2, NOMO1, NOTCH1, NPC1, NPLOC4, NR2F1, NRIP3, NRK, NSG1, NSRP1, NT5C2, NT5DC3, NTF3, NTM, NTNG1, NTRK1, NUDCD3, NUDT1, NUDT5, NUDT8, OAF, OAZ2, OCIAD2, OGFRL1, OLFM1, OLR1, OPN3, OR4K17, ORMDL2, OSGIN1, OSTM1, OTUD7B, P2RX6, PAF1, PAFAH1B3, PALM, PAM, PANX2, PAPPA, PAPSS2, PARVA, PASK, PBX4, PCBD1, PCED1B, PCM1, PCSK5, PCYOX1, PDCD6, PDE1A, PDE4D, PDE7B, PDGFD, PDGFRL, PDIA5, PDLIM1, PDLIM5, PDLIM7, PDPN, PEPD, PEX11G, PEX5, PF4V1, PFKFB3, PGBD5, PGF, PGRMC1, PHACTR2, PHF10, PHF20L1, PHF23, PHLPP2, PHYH, PI16, PICK1, PIGL, PIGN, PILRA, PITPNC1, PITX1, PKD2, PKDCC, PKIA, PKN1, PLAC9, PLAGL1, PLEKHG4, PLPP1, PLPP3, PLPP5, PLS3, PLSCR1, PMP22, PNPLA6, POSTN, PPIH, PPP1R13L, PPP1R26, PPP2R1B, PPP3CB, PRDM8, PRKG2, PRNP, PRR15L, PRR5, PRRG1, PRSS53, PRUNE2, PSEN2, PSMB7, PSMB9, PSMD13, PTBP2, PTDSS1, PTGDS, PTGER1, PTGER4, PTGES, PTGFRN, PTGR1, PTGS2, PTPRD, PTPRK, PTPRM, PVR, PXYLP1, PYGB, QTRT1, RAB11B, RAB13, RAB27A, RAB29, RAB2B, RAB33A, RAB40B, RABGEF1, RADX, RAF1, RALY, RANBP2, RAP2A, RAPGEF4, RARB, RARRES1, RARRES2, RARS2, RASL11B, RAVER2, RBM47, RBMS1, RBP1, RBP2, RCBTB2, RCN3, RDH10, REV3L, RGCC, RGR, RGS18, RHOA, RHOQ, RHOU, RILPL2, RIPOR2, RIPOR3, RNASEL, RNASET2, RNF144A, RNF150, ROBO2, ROR2, RPAP2, RPL22, RPL27, RPL37, RPN2, RRP7A, RSAD2, RSF1, RSPO3, RTP4, RUFY3, RUNX3, S100A10, S100A13, S100A4, SAAL1, SAMD9, SAPCD1, SAT1, SCARA3, SCN2B, SCN4B, SCRG1, SDC4, SDCBP, SDCCAG8, SDHC, SELENOP, SEMA4D, SEMA5A, SEMA6A, SEPTIN9, SERHL2, SERINC3, SERPINB1, SETD1A, SEZ6L2, SFT2D3, SGCD, SGIP1, SGMS1, SH2D2A, SH3KBP1, SHANK3, SHC3, SHISA3, SHTN1, SIK2, SIN3B, SINHCAF, SIPA1L2, SIRPA, SLC16A4, SLC1A1, SLC1A3, SLC20A1, SLC24A3, SLC25A26, SLC25A45, SLC2A12, SLC2A6, SLC30A1, SLC35C1, SLC35D1, SLC39A10, SLC40A1, SLC43A2, SLC51B, SLC66A2, SMOC1, SMPDL3A, SNAI2, SNCA, SNF8, SNRPN, SNX22, SNX30, SOCS3, SOX9, SPATA18, SPIRE1, SPOCK1, SPOCK2, SPRED1, SPRY1, SPTLC2, SQOR, SQSTM1, SRF, SRPX, SSBP3, SSH2, SST, ST3GAL1, STAT6, STC2, STK32B, STOM, STOX2, STRC, STX17, STX1A, SUMO1, SUMO3, SUSD1, SUSD2, SYMPK, SYNJ2, SYNPO2L, TAMALIN, TANC1, TAOK1, TARBP1, TATDN2, TATDN3, TBX10, TCEAL9, TCF21, TDG, TDRD3, TEAD3, TEK, TENM4, TFPI, TFPI2, TGFBI, TGFBR2, TGFBR3, THUMPD2, THY1, TIMP3, TM2D1, TM6SF1, TM7SF2, TMED4, TMEM144, TMEM150A, TMEM176A, TMEM176B, TMEM187, TMEM207, TMEM209, TMEM42, TMEM45A, TMEM50A, TMEM51, TMEM59L, TMEM62, TMEM98, TMTC1, TMX3, TNFAIP6, TNFAIP8, TNFRSF10B, TNFRSF1B, TNFRSF21, TNFRSF6B, TNFSF13B, TNK2, TNS3, TOB1, TOM1, TP53I3, TPD52L1, TRAK1, TRAM2, TRIB2, TRIM22, TRIM3, TRIM4, TRIM46, TRIM5, TRIM55, TRPA1, TRPC6, TRPM4, TRPV4, TSC22D1, TSKU, TSLIG3A, TSPAN12, TSPAN13, TSPAN14, TSPAN9, TSPO, TST, TTC31, TTC39C, TTLL7, TUBA3D, TUBA4A, TWF2, TWIST1, TWIST2, TWSG1, TXN, UBA1, UBASH3B, UBE2K, UBE3A, UBL3, UBQLN4, UBR1, UCHL1, UPF3A, URB2, USH1G, USP3, USP32, USP53, UTP6, VAMP4, VAMP5, VAMP8, VAX2, VPS13A, VPS37B, VWA5A, WAPL, WDR26, WDR54, WDR91, WEE1, WFDC1, WIPI1, XPR1, XRCC5, XRRA1, YWHAE, ZBED3, ZC3H4, ZDHHC14, ZDHHC9, ZFAND3, ZFP36L1, ZFP36L2, ZFP64, ZKSCAN2, ZMIZ1, ZMYM1, ZMYM6, ZNF112, ZNF134, ZNF154, ZNF175, ZNF177, ZNF219, ZNF410, ZNF439, ZNF571, ZNF671, ZNF692, ZNF707, ZNF746, ZNF747, ZNF823, ZNF845, ZNF875, ZNF93, ZNF98, ZP1, ZSCAN31, ZSWIM4, ZSWIM5

Column: v1.xml-Table_2-Genes
Genes (5): DHFR, ENPP6, IQGAP2, LYPD6, PITX1
